Gene lists read by software from the paper's tables and supplementary files (Rummagene). Names were converted to human gene symbols, whatever the organism studied; row order is not kept.

Genes (1314): RRP12, RPL15, RAB4B, ISOC2, PTGR2, TFRC, BST1, UBXN4, SAMSN1, EXOC2, CPSF6, STUB1, BIRC6, PLEKHM2, DPP7, SHC1, C8orf82, STK10, MYO1D, TBC1D23, SERPINB9, SF3B3, ADAP1, THEM4, XRCC5, NUCLEOLIN, HSDL2, MSR1, MMS19, AHCYL2, PLOD1, ZC3H14, GGA2, FH, CRYL1, IVD, PGGT1B, IFI35, RBM7, LCMT1, ENTPD1, SMC3, DHX32, ACSL4, GUK1, BCAT1, ABHD3, SIAE, BMP2K, CRK, ITCH, SPAG7, ICAM1, PLCB2, PPFIBP2, PON2, PREP, EIF3G, COMTD1, SORD, LRRC8C, RABGEF1, SPR, GID8, LRRK2, PFKP, ALOX5AP, PPP4R3A, GNAS, TRAPPC10, CPPED1, SCP2, SNRNP200, PBDC1, ILK, HNRNPAB, BROX, DECR1, CD68, RILPL2, TBC1D5, SNRPB2, PSMA5, MLST8, SMARCA5, DNTTIP2, KMO, MRPL39, GNL3, PFKL, ZNFX1, UFC1, CARS2, STX3, ACAT2, PTPN12, ACSL3, ACTR1A, NUP93, STX4, BDH2, CBR1, LARS1, TBCD, NUMA1, MARCHF5, BACC1, MICOS13, GSR, ZRANB2, EXOSC1, FABP5, FABP4, PRPF40A, DSTN, ALDH3A2, MTX2, LYSMD3, DRAP1, YBX3, GNPDA1, RBM27, CD59, GCA, ACSF3, PSEN2, RAB22A, PPP1R7, LYPLA1, GK, RNF213, RPS14, CNIH3, MAFF, DAGLB, NUFIP2, MPC1, NAT10, CPSF3, RPL23A, PSMA1, TNIK, PCYOX1, HSPH1, COX20, PPOX, FAF1, LGALS3BP, SRSF1, RPS26, DDX42, HNRNPK, MYO5A, BORCS7, SPI1, PNKD, HAAO, SRP19, MFAP1, OGDH, RSRC2, EIF3E, LSM4, POLR2I, WDFY4, HNRNPA2B1, LIMD2, CREG1, SEPHS2, OSGEP, DPYD, SLC25A6, STAM, PEPD, PIN4, CEBPZ, GALNT7, TAOK3, ARAP1, MTREX, UMAD1, HOMER3, NCF1, P3H1, ACO2, RBBP4, SNX4, GCSH, MYL12B, NXF1, HSD11B1, OTUD6B, EEF1D, NUDT5, SLAMF6, CDS2, FTSJ3, DUT, FCN1, AHNAK, DERA, TAPBPL, SF3B4, MARK2, TUBB2A, FHL1, PDCD5, G6PC3, MTHFD1, RPL18A, TMT1A, OS9, NEK9, WDR12, LRMDA, VPS36, SNX12, CPNE2, AP3B1, RNF7, HSD17B12, TRIM28, SWAP70, ZFPL1, FDX1, UGDH, GPHN, DENND10, XPO7, CNNM4, CPSF2, CHD4, CHTOP, NUDC, CCS, G3BP1, SEPTIN11, RPS12, TMEM126A, RCSD1, MARCKSL1, ABHD11, TRIOBP, DENND1C, SAMD9, RAB43, CARD9, TRAPPC2L, EXOSC7, COMMD6, RRP1B, PSMA6, CEP250, PEBP1, HNRNPA3, GDE1, USP25, SDHA, COX11, SMS, ACAT1, PSPH, LACTB, SSR4, PBRM1, EIF3F, VCPIP1, RAD21, CPEB4, SCYL1, TCEA1, HAT1, ALYREF, GUSB, LARP1, ASH2L, DIAPH1, ARFGAP3, LPGAT1, DHRS7B, JPT1, RBM12, BUB3, WDR5, ATP5F1A, LRRC25, MYO1G, EIF2S2, ADPRH, EMC10, ECI1, EDC3, HTATSF1, C11orf58, SIGLEC7, SART1, SLC35A4, ST6GAL1, ALG11, RAB18, NAA10, RPL11, RRM2B, SLC25A29, PLEKHO2, BCL10, CTBP2, TMEM192, NUP188, PRCP, RDH11, HDAC2, EMC2, IARS2, NUDT21, UBE2G1, UPP1, LSM7, AIFM2, SLC25A35, CHID1, PLAUR, SEC16A, TRIP12, ARHGEF2, STK4, PML, ATP5PB, TOMM40L, ATF3, PPIC, RPS27L, HADHB, NSA2, NCF2, PDHX, PTPN23, MRPL22, AVL9, ACOT13, AHR, LSM12, SYS1, TP53I3, NELFB, TIA1, GPD2, USP7, CTNNBL1, FOXK1, TSLIG3A, MINDY1, ALDH3B1, PPCDC, WDR43, PPP6C, SRPRA, BLVRB, ARPC5L, C16orf54, CASP1, DLST, LYST, NFKB2, RPL19, NLN, UPF2, RAB20, RSU1, HSP90B1, SLC25A5, NT5DC1, NUDCD1, PES1, RPL4, RPL28, MGST2, GNAQ, RPS10, WASHC2C, ACYP2, EHD1, GALNT1, CCDC22, KCNMA1, ACSF2, CD163, SLC27A1, GPKOW, DESI1, ANKRD13A, GLMP, MYO1C, ACAD8, CCNK, DDX46, PDK1, TRAPPC9, NAA50, GSS, ME2, NFYC, PLD1, API5, ATP5ME, STX11, ABHD14A-ACY1, CRELD1, METAP1, CMPK1, PALLD, CDK18, SARS2, FDXR, USP47, SPCS1, ACSL5, RALGAPA2, SUPT6H, RTN4IP1, CWF19L1, PRDX3, MKNK1, DDX17, ZFYVE26, NAV2, TCERG1, STX7, UBE2F, NADSYN1, ATP1B3, NUDT9, IL1RN, DDOST, SERPINH1, RNPS1, EML4, SUCLG2, SNRPG, HNMT, AIFM1, KPNA2, BORCS6, SNRPD3, SRSF11, PPP6R3, SNRPF, DCTN1, CDK5, OAS2, COQ3, SARS1, RABL3, STK26, DDX21, EXOC7, TAX1BP3, MYCBP2, NDUFA2, AP5S1, RIGI, YBX1, PTPRJ, ISY1, LMAN2L, SF3B5, ATP11B, RPL5, GXYLT1, S100A9, PNN, ACOX3, TMEM165, TIMM13, FAR1, ERP44, GGH, EIF3J, ZNF638, STRAP, SRRT, SCRN2, PFDN4, GET4, ARF6, HNRNPDL, TIMMDC1, ITGB1, DNPH1, GLG1, RABGAP1, AP2A1, TWF1, SMARCD2, UCHL3, TXNDC12, TMX4, RPP30, SLC25A11, RACK1, PBXIP1, EEA1, EXOC4, H3-7, PAPSS1, TOMM70, RARS2, NCBP3, RPS24, IDNK, FKBP15, TSPO, AHCYL1, OTUD4, FAM50A, DNAJC11, CUL1, SUCLG1, RPL30, UBTF, ZFYVE21, RTF1, ALG5, RPS19BP1, HAGH, DDX3X, RBM47, RETREG2, SERBP1, RNF170, TALDO1, DCTN4, CPNE3, ATP5PF, MCU, KYNU, ADI1, MGST3, RIPK2, PNKP, PRRC2C, INF2, AKR7A2, HNRNPA1, NUBP1, CARD16, ATP6V1H, DNAH9, EXOSC6, DNAJC5, IRF2BPL, SGSH, IRGQ, SULT1A3, PTGR3, FNTA, HSPA4, LIMK1, DOCK7, DOK2, STAT3, ZC3HAV1, EIF2S3, ABCB7, SMARCE1, ATP6V1F, KCTD12, PCCB, PTER, DHRSX, VAMP5, PARP14, RRAGC, PHAX, FCHO2, RBM4, CASP6, LUC7L2, FIG4, DNHD1, SF3B6, PADI2, SNTB1, LMBRD1, HIP1, FAHD1, EXOSC9, SART3, ARMC10, HS2ST1, PHYKPL, FKBP9, DCTN3, TSR1, PDXK, PRPF6, DNAJB11, XPO1, EIF4EBP1, GMPPA, ATP5F1D, PHB2, SNX5, GAA, NUDT19, OGFR, DNAJA1, DCTN6, VPS35L, TBCB, RPL3, RMDN3, ANKHD1, TMEM38B, FBXW11, RPL12, FDX2, PIP5K1C, NENF, EOGT, DBI, INPP5K, QNG1, NUP88, SCARB1, PLA2G15, SCAMP2, SAE1, VAC14, RPL38, HMGCL, SCD, CELF2, PAFAH1B3, GLOD4, ATP5PD, DHCR24, TMCC3, PLRG1, DDX6, SLC1A5, RPS6, RPS4Y1, GOLGA2, OSBPL9, CYGB, SCIMP, AK2, GRHPR, KEAP1, PGRMC2, SKIC3, APBB1IP, SMPD2, ARF1, CARM1, PUM3, CLASP2, SLFN5, DCAF7, CLEC16A, POLR2B, MPI, ALG1, SUPT16H, NUP210, FAM3C, NUB1, MATK, PRDX2, EMG1, XAB2, SLC25A20, IRAG2, USP10, TXN2, DHX15, SNX30, ELP6, ABCB10, SRI, TNFAIP2, STIM1, DLAT, DHRS7, NDRG3, ALDH1A2, ETV6, SMARCC2, SRXN1, RUVBL2, AP5B1, GALE, FNBP1, CSTF3, MON2, HECTD3, DCAKD, SEC23B, ERI3, UNC119, ARHGAP15, LIMD1, KARS1, PSTPIP2, ADRM1, TAB3, SAMD9L, METTL26, ATG3, SUCLA2, SGTA, RPS21, NSUN2, SLC25A40, SFXN3, CKAP5, CYB5R1, HNRNPUL2, PGM2, ANKFY1, FRMD8, APOOL, TBC1D2, ELAVL1, APPL1, LNPK, THRAP3, CEBPB, TMEM222, SRRM1, CD274, ACIN1, RBMX, MIDEAS, EFHD2, TBL1XR1, SLC37A2, DNAJC13, PLEK, COG1, TRPV2, TOP1, SKP1, PPP1R8, LXN, MYO9B, GNAI2, GPRIN3, WIPI1, AP5Z1, SMAP2, RPS16, MPC2, HDGFL2, CD180, AAK1, RNF14, LAP3, FNDC3B, SNX3, SNRPD1, SDC2, UBXN7, NFKB1, PPIL2, TOMM34, LPXN, MRPS31, LARP7, WASL, TMEM258, RALGAPB, STAT1, CPNE8, SRRM2, PPTC7, LDHB, SIKE1, NHP2, PDIA4, RPAP3, PSMB2, PCCA, SCARB2, THOC3, HTRA1, EIF2A, SIRT5, LGALS1, ATP6V1A, DDX41, AGPAT4, PEX3, DDX39A, SLC29A3, CD99L2, CYB5R3, EIF4G2, EIF2S1, VPS33A, CHIT1, MTOR, TNS1, SSRP1, ETF1, NBEAL2, IVNS1ABP, NCBP1, MAT2B, GSTZ1, H2BC18, WDR37, TBL3, PSMB5, TOX4, RTN4, RFX5, SETD3, DBT, SCAF11, DDX18, CHMP2A, CORO1A, SCRN1, RPS29, PPP1R21, SDHD, PDIA3, TOR2A, ZC3H4, TMX3, SAP30BP, PSMD4, XPOT, IRF3, ATE1, FAM91A1, KDM1A, PSMA4, KPNB1, ATXN10, GOPC, CSTF2T, PGM3, MRPS27, DHX36, ZC3HC1, EPB41L1, PLXNC1, ENOPH1, EXOC8, LAMTOR5, SULT1C2, USP14, RNASET2, FUCA2, USO1, BMS1, MROH1, PCBD2, HNRNPU, MAPKAPK2, PGRMC1, TARS2, CRYZ, SRP68, AUH, RAP2A, GBE1, TMX1, ANXA4, TTC38, CNOT10, SRR, MVK, PLIN3, TOR4A, CCDC6, EIF4A3, ALDH9A1, RAB3GAP2, ATP5MG, PFDN2, DNAJB6, RRAGA, TBC1D10C, P2RX7, CCT8, VTI1B, RAB5C, NAGA, MITF, CHMP3, CD81, UBTD1, HACD3, ACAA2, NECAP1, MTHFR, RANBP3, AFG3L2, HP1BP3, ILF3, PTPN18, SHFL, GTF2A1, MAVS, NOSIP, EPB41L2, RNF214, CORO1B, H1-5, ATP6V0C, DHX38, TMED8, TUT7, COMMD4, FCSK, THOC2, LUZP1, GNPDA2, ATP6V1E1, EXOSC2, GATM, SRP9, NAGK, NAMPT, NAXD, NAGLU, DARS2, PARS2, CREB1, AKAP8L, CCM2, NAA15, KTN1, SEL1L, PA2G4, SGTB, HMGB2, CLUH, RPS27, DCTPP1, ARHGAP1, LDAH, MPG, RASSF5, EIF4H, AP1B1, EPS15L1, ANXA11, TOLLIP, EPHX1, DCTN2, FKBP4, WDR91, DOCK11, TRIP6, RPRD1B, CSTF1, TGFBRAP1, CAMK1, CIAO2A, SAFB, PPA2, CTSZ, ASAP1, RMDN2, ERMP1, PGM2L1, THOC6, CWC27, BPI, VPS41, WDR47, AGL, PDHA1, HNRNPC, LYSMD2, PPM1F, ANKRD44, MPP1, PDLIM4, MREG, ZNF326, MAP7, SCRIB, MRC2, CHERP, AP5M1, HSP90AB1, JAGN1, CTPS1, VPS26C, PGP, PSMB10, SAMM50, RAVER1, CASP7, HNRNPA0, BTAF1, PPP6R1, SNX6, QTRT1, GOLGA7, NDUFB4, PFN1, SLC12A2, FIP1L1, VAMP3, HNRNPD, ABCD1, RAB34, NFKBIE, RTN1, TNPO3, BPNT2, MLYCD, PSPC1, ECSIT, MAPRE2, NPL, ARHGEF1, LETM1, ITGB5, CAPN1, CSTA, LPP, HTT, CERS5, GIPC1, LRRCC1, BCL2L13, TES, CPT2, MCCC2, CGGBP1, DTX3L, PDCL3, NUDT14, PATL1, DEK, CNPY2, IGF2R, RAB4A, MYBBP1A, THOC1, DENND4C, PDLIM7, POLDIP3, VWA8, SP100, REL, PDS5B, ACADM, CPNE1, CSRP1, FGGY, CELF1, RAB42, TDRD1, ANXA6, DNAJB12, DHPS, AHSA1, SCO2, RPL10, RCBTB2, SLAMF8, PLXND1, CBX3, RPS19, MGLL, LPCAT1, TECPR1, S100A8, DNAJC2, MTHFD2, PHACTR2, NNT, ACTL6A, SIL1, CHCHD3, PWP2, RTCA, CETN2, FXR2, XTBD1, PRKAA1, OCRL, NUP98, CHMP4B, GBP2, ACTN1, COMMD8, IBA57, AMDHD2, NCBP2, NUDT18, MGMT, PLIN2, NME3, MYO5C, RPS3, DNMT1, PPP4R2, GLB1, OSBPL11, RPS4X, S100A12, CYP27A1, CRAT, NPEPPS, PDLIM2, SPEF2, FAS, ACOT1, STK11IP, COQ8A, MX2, PNPT1, UBE2L6, ZMAT2, IFIT5, FKBP5, KHSRP, EIF2B4, SLC35F6, SCAMP4, H1-3, SH3KBP1, GNB4, SF3B2, LRRFIP1, MNAT1, SLC49A4, U2SURP, RALY, BLTP2, RPL6, VPS16, GIMAP8, GDAP1, IL4I1, ATP5PO, SELENOT, NANS, TPRG1L, ZCCHC8, CSNK1A1, MBD2, RNF13, ATP5MF-PTCD1, POLE3, SLTM, PSAP, TKFC, NDUFAF3, WASHC5, ANP32E, TARDBP, SEC11C, HINT1, RBM25, HNRNPM, NONO, CDC40, RCN1, YY1, SNX2, SP1, CDK11B, ANXA2, CSTB, CCAR2, ETFB, NACA2, TXLNA, CDKN1A, UBE2O, HEBP1, SRP54, SLK, NHERF1, CD9, EXOSC10, SF3B1, UCHL5, ACOT9, VPS35, MTM1, NCEH1, SLC9A6, RPS20, RBM15, ABHD10, ATXN2L, KCTD5, GBP5, AHCY, DHX9, NAA25, USP39, TOM1, LARS2, HMGB3, MMAA, RPA1, SRSF7, SRSF4, LMNB1, ERLIN1, SCIN, RCOR1, GMFB, TRAF1, RPS2, FERRY3, NCOA5, PDAP1, GCHFR, MAEA, SMARCA2, DAZAP1, HSD17B4, PITPNB, WTAP, SSR1, RBM8A, PPT1, VPS26B, UQCC2, SNRNP70, UFSP2, PABPC1, LDHD, SMG8, RABEP1, SERPINB8, LCP2, DIS3, GPC4, PIK3CB, CORO1C, CYRIA, DKC1, HS1BP3, TMEM161A, NIPSNAP2, RNPEP, BTF3L4, ENOSF1, GPX4, POLR2H, PTGES2, NACA, XRCC6, CAPRIN1, RFC4, ITPRIP, CAPZA2, FUBP1, SNRPA1, GOLIM4, CNPY4, GGACT, STRADA, CTSS, NUCB2, AK3, MRPS14, CRYBG1, STX12, UGGT1, ALDOA, TIAL1, ADAMDEC1, CSTF2, STRN4, H6PD, BCCIP, GARS1, JUNB, MPV17, SMC1A, TIGAR, UAP1L1, ACOT2, PPP1R12A, RETSAT, VPS18, TMPO, RSL1D1, ATP6V0A2, CDIPT, FBF1, RBKS, CNDP2, IFI16, ADSS2, BAG2, HEXB, IRF9, UBQLN1, PGPEP1, TPR, CYP1B1, TMF1, LUC7L, NOL9, STXBP3, RANBP2, KIF13B
Column: 42003_2025_8765_MOESM5_ESM.xlsx-Proteins-Ensembl_Gene_ID

Paper: PMC12474951 (part 2 of 2)
